Paper: PMC9177113
Source: Rummagene, which extracts columns of genes from supplementary tables. Genes are given as human symbols even where the study used another organism, and not in the table's order.

Column: oyac040_suppl_supplementary_tables.docx-0-Antibody
Caption: diagnostic purposes were performed by the local expert sarcoma pathologist, according to routine practice (**Supplementary Table S1**)  Click here for additional data file
Genes (5): CD34, NUTM1, SALL4, SOX2, TTF1
